Paper: PMC5847340
Source: Rummagene, which extracts columns of genes from supplementary tables. Genes are given as human symbols even where the study used another organism, and not in the table's order.

Column: elife-31486-fig5-data1.xls-1A_Training_Set-Proteomic_Sequences_Phase_Separation_Training_Set
Caption: IDRs that have been shown to be sufficient for phase separation behavior in vitro (**Figure 5—source data 1A**)  Phase separation training, testing and designed protein test sets.Excel table containing identification and literature references for proteins in the phase separation test and training sets, with sheet one showing the training set proteins, two showing proteomic test set proteins, and three showing synthetic test set proteins
Genes (7): DDX3X, DDX4, EWSR1, FUS, SH2D3A, TAF15, TIA1
